Paper: PMC8770986 (part 2 of 4)
Source: Rummagene, which extracts columns of genes from supplementary tables. Genes are given as human symbols even where the study used another organism, and not in the table's order.

Column: Table4.CSV--ENSEMBL
Caption: Click here for additional data file
Genes (2003): A2ML1, A3GALT2, AACS, AADACL2, AADACL3, ABAT, ABCA13, ABCA8, ABCB11, ABCC12, ABCC4, ABCD4, ABCG2, ABCG5, ABHD12, ABHD17C, ABHD18, ABLIM1, ACACA, ACER3, ACKR1, ACOT12, ACOT13, ACOX3, ACOXL, ACSL1, ACSL3, ACSM4, ACSM6, ACSS2, ACTC1, ACTL7B, ACTR2, ACVR2A, ADAMTS20, ADAMTS3, ADAMTS9, ADARB2, ADCY2, ADCY3, ADD3, ADGRF5, ADGRL2, ADGRL3, ADHFE1, ADK, ADPGK, ADTRP, AEBP2, AFF1, AFG2A, AFG3L2, AGAP1, AGFG1, AGL, AGO3, AGTPBP1, AHSG, AIG1, AIMP1, AK2, AKAP13, AKIRIN2, AKR1D1, ALCAM, ALDH1A2, ALG9, ALK, ALKAL2, ALOX15B, ALOX5, ANAPC1, ANGEL2, ANGPTL1, ANGPTL7, ANKFN1, ANKHD1, ANKRD44, ANKRD50, ANKRD53, ANKRD7, ANO10, ANO2, ANP32E, ANTXR2, ANXA1, AOC2, AP3S1, AP4E1, APBA1, APBA2, APBB1IP, APBB2, APC, APCS, APOB, AQP8, AQR, ARAP2, ARAP3, ARB2A, ARC, AREL1, ARFGAP3, ARFGEF1, ARFGEF2, ARHGAP12, ARHGAP15, ARHGAP20, ARHGAP22, ARHGAP24, ARHGAP26, ARHGEF12, ARHGEF26, ARHGEF28, ARHGEF4, ARHGEF7, ARID1A, ARID1B, ARID4B, ARL14EPL, ARL5A, ARL5B, ARL8B, ARMC10, ARMC3, ARNT, ARPC1B, ARRDC3, ARRDC4, ARSG, ASAP1, ASB7, ASB8, ASCL4, ASF1B, ASIC5, ASIP, ASL, ASXL2, ATAD5, ATF6, ATG10, ATG14, ATG16L1, ATG16L2, ATG2A, ATG5, ATG7, ATL2, ATM, ATOH8, ATOX1, ATP10B, ATP11A, ATP13A4, ATP2C2, ATP5MC3, ATP5PF, ATP6V0A4, ATP6V1B2, ATP6V1C1, ATP6V1H, ATP8A2, ATP8B4, ATXN1, AUTS2, AZIN1, B3GALT2, B3GALT5, B3GNT6, B4GALNT3, B9D1, BANK1, BANP, BASP1, BAZ2B, BBS10, BCAS2, BCL2L13, BCL6, BDH1, BDKRB2, BDNF, BIVM, BLCAP, BLOC1S3, BLOC1S6, BLTP1, BMAL1, BMP2, BMP6, BMPR1B, BNIP1, BNIP2, BOD1L1, BRI3, BRPF3, BTBD10, BTBD7, BTLA, BTRC, BUB1, C10orf71, C10orf90, C12orf43, C14orf180, C15orf40, C16orf78, C17orf67, C1D, C1GALT1C1L, C1QTNF3, C1QTNF7, C1orf21, C1orf87, C20orf204, C2CD4B, C3orf70, C4orf46, C5AR1, C5orf15, CAAP1, CAB39, CABYR, CACNA1D, CACNA1E, CACNA1I, CACNA2D1, CACNA2D4, CACNB2, CALCRL, CALML4, CALML5, CALN1, CAMKMT, CAMP, CAMTA1, CAP2, CARD11, CARMIL1, CASP7, CAVIN2, CBLIF, CBY3, CCDC125, CCDC141, CCDC146, CCDC149, CCDC150, CCDC163, CCDC170, CCDC171, CCDC175, CCDC18, CCDC69, CCDC86, CCDC91, CCDC93, CCIN, CCL1, CCN2, CCNE2, CCR3, CCT6B, CD101, CD14, CD160, CD163L1, CD244, CD36, CD44, CD5, CD55, CDC34, CDC42EP3, CDCA7, CDCA7L, CDH11, CDH20, CDH6, CDHR1, CDIN1, CDK13, CDK14, CDK19, CDK5R1, CDK5RAP2, CDKAL1, CDR2, CDRT15, CEACAM6, CEBPB, CEBPE, CEBPZ, CELF3, CEMIP2, CEP126, CEP350, CEP57, CEP97, CERKL, CERT1, CFAP126, CFAP20DC, CFAP221, CFAP58, CFAP61, CFDP1, CFL2, CFLAR, CHAC2, CHCHD7, CHD7, CHGA, CHML, CHMP2B, CHMP3, CHN1, CHRM3, CHRM5, CHRNA7, CHST1, CHSY3, CINP, CIP2A, CIPC, CITED4, CKAP4, CLASP2, CLEC18B, CLEC4A, CLEC4E, CLEC6A, CLINT1, CLIP1, CLIP4, CLMB, CLNK, CLOCK, CLPB, CLSTN1, CLTCL1, CMC1, CMTM8, CNNM2, CNNM3, CNOT6L, CNR1, CNR2, CNTLN, CNTN1, CNTN5, CNTNAP2, CNTNAP5, COA5, COBL, COL10A1, COL21A1, COL23A1, COL24A1, COL25A1, COL5A1, COL6A1, COMMD10, COMMD8, COPB1, COPS8, CORO2A, CPA4, CPA6, CPD, CPEB2, CPEB3, CPM, CPN1, CPNE3, CPNE4, CPPED1, CPQ, CPVL, CRADD, CREB5, CREBRF, CRHR2, CRIP3, CRISP1, CRISPLD2, CRYBA1, CRYBG1, CRYBG3, CRYL1, CSNK1A1L, CSNK1G1, CSRNP2, CSTA, CTDP1, CTNND2, CTSS, CTTNBP2NL, CTU1, CTXN3, CUL2, CUL3, CUX2, CWC22, CWC25, CWC27, CXCL5, CXCL8, CXCR6, CYB5A, CYB5R2, CYFIP2, CYP27A1, CYP27C1, CYP3A5, CYP4F2, CYP4F3, CYRIA, CYRIB, CYSTM1, DACT1, DAD1, DAOA, DAPK2, DAW1, DAZL, DBF4, DCAF1, DCAF10, DCP1B, DCPH1, DCT, DCUN1D1, DDI1, DDX25, DDX46, DEFB123, DENND1A, DENND2A, DENR, DEPDC1, DEPDC1B, DERL1, DGCR2, DGKI, DHFR, DHRS7B, DHRS9, DHX40, DHX8, DICER1, DIP2A, DIP2B, DIP2C, DIPK2A, DIS3L2, DISC1, DISP1, DLD, DLEC1, DLX1, DLX2, DMAC1, DMC1, DMRTA2, DMXL1, DMXL2, DNAAF11, DNAH17, DNAJC5, DNM3, DNMBP, DNMT1, DOCK10, DOCK2, DOCK4, DOCK8, DOK6, DPF1, DPH3, DPH5, DPYD, DRAM1, DSC1, DSPP, DTD1, DTHD1, DTNBP1, DUS4L, DUSP10, DUSP16, DUSP26, DYM, DYNC1I1, DYNC1I2, DYNC1LI1, DYNLT2B, DYNLT5, DYRK2, DYSF, EAPP, EBF1, EBLN1, ECT2L, EDAR, EDIL3, EDN1, EEA1, EEF1AKMT1, EEF1G, EEPD1, EFCAB13, EFCAB5, EFL1, EFNA5, EFR3A, EGFLAM, EGLN3, EHBP1, EIF3H, EIF3L, EIF4ENIF1, EIF4G3, EIF5A2, EIPR1, ELL2, ELMO1, ELMOD3, EMB, EMC1, EML1, EML5, EML6, EMSY, EMX1, ENAH, ENO1, ENPP6, ENTPD7, ENTREP1, ENTREP2, EPAS1, EPB41L2, EPB42, EPC2, EPG5, EPHA4, EPHX1, ERC1, ERCC3, ERCC6, ERICH4, ERLIN1, ERP27, ESPL1, ESR1, ETS1, EVC2, EVI5, EXOC1, EXOC4, EXOC6B, EXOSC7, EXPH5, EXT1, EYA3, EZR, F12, F13A1, F3, F5, FAAH, FABP12, FABP3, FABP6, FABP7, FADS3, FAF1, FAF2, FAM107B, FAM110B, FAM120A, FAM120AOS, FAM120B, FAM135B, FAM13A, FAM149A, FAM174A, FAM177A1, FAM181B, FAM186A, FAM193A, FAM194C, FAM204A, FAM20A, FAM216B, FAM237A, FAM241A, FAM3C, FAM47E-STBD1, FAM76B, FAP, FARS2, FARSB, FASLG, FBN1, FBN2, FBXL13, FBXL5, FBXO25, FBXO36, FBXO38, FBXO40, FBXO45, FBXO47, FBXW11, FCAR, FCHSD2, FEM1C, FER1L6, FGD4, FGF1, FGF12, FGF23, FHIP2A, FHIT, FHOD3, FIG4, FIGNL1, FIRRM, FLVCR1, FLYWCH1, FNBP1L, FNDC3B, FNDC5, FNDC9, FOXI1, FOXI2, FOXL2, FOXN2, FOXP1, FRAS1, FREM1, FRMD3, FRMD5, FSAF1, FSCN3, FTO, FUT8, FXR1, FYRD1, FZD5, GAB2, GALK2, GALNT1, GALNT10, GALNT11, GALNT13, GALNT2, GALNT7, GALNT9, GAPVD1, GARIN2, GARS1, GAS7, GATA3, GATB, GATM, GBA3, GBE1, GBF1, GCLC, GCM1, GCNT2, GDAP2, GDF10, GDF7, GFOD1, GFOD2, GFPT2, GFRA2, GGA2, GHSR, GIMD1, GINS4, GJB6, GK5, GLCCI1, GLDN, GLI2, GLI3, GLIPR1, GLP2R, GLRX, GLRX3, GLT1D1, GLT8D1, GMPR, GNA14, GNAL, GNG11, GNG2, GNL2, GOLGA4, GOT2, GPATCH1, GPCPD1, GPHB5, GPHN, GPN1, GPR149, GPR156, GPR160, GPR161, GPR22, GPR25, GPR26, GPR78, GPR84, GPRIN3, GPX2, GRAMD1B, GRHPR, GRIA1, GRIK3, GRIN3A, GRIP1, GRK3, GRK5, GRM7, GSK3B, GSTA2, GTF2A2, GTF2B, GUCY2C, GXYLT1, GYG1, H3-5, H6PD, HACE1, HAO1, HAS3, HCAR1, HCK, HCN4, HDAC4, HDAC9, HDDC2, HDGFL1, HDHD2, HEATR6, HEBP2, HECTD1, HELLS, HELT, HELZ2, HEMGN, HEMK2, HGD, HGF, HHEX, HHLA1, HHLA2, HIBADH, HIPK3, HIVEP1, HIVEP2, HLX, HMBOX1, HMCN1, HNRNPLL, HORMAD2, HPSE2, HRH1, HRH2, HRH4, HSD17B11, HSD17B7, HSPA12A, HSPBAP1, HTR2A, HTR3B, HTRA3, HVCN1, IARS1, ICA1, ICE2, ICOS, IFNAR1, IFT27, IGF2BP3, IGF2R, IGFBPL1, IGSF23, IKZF2, IL16, IL1R1, IL1R2, IL1RAP, IL1RN, IL22RA2, IL36R, IL6ST, INA, ING4, INHBA, INIP, INO80D, INPP1, INPP4B, INPP5F, INSC, INSIG2, INSM2, INSYN2A, INTS15, IP6K2, IPCEF1, IPO11, IQGAP1, IQSEC1, IRF5, IRF8, IRX1, IRX3, IRX5, IRX6, ISL2, ISM2, IST1, ITCH, ITGA1, ITGA2, ITGA8, ITGAE, ITGB2, ITGB8, ITLN1, ITPK1, ITPR2, IVNS1ABP, IYD, JAG1, JAKMIP2, JAKMIP3, JAM2, JAZF1, JCAD, KATNBL1, KATNIP, KAZALD1, KBTBD11, KBTBD6, KBTBD7, KBTBD8, KCNH8, KCNIP1, KCNJ12, KCNJ15, KCNJ16, KCNJ2, KCNJ6, KCNK13, KCNK9, KCNMA1, KCNMB2, KCNT2, KCTD1, KCTD12, KCTD18, KCTD9, KDM1B, KDM3A, KDM4C, KDM7A, KHDRBS2, KIAA0825, KIAA1217, KIAA1549L, KIAA2012, KIF13A, KIF1B, KIF3B, KIF5B, KIFAP3, KIRREL1, KIT, KITLG, KIZ, KLB, KLF12, KLF4, KLF5, KLHL2, KLHL20, KLHL26, KLHL27, KLHL28, KLHL29, KLHL8, KMO, KMT5A, KNTC1, KRT17, KRT24, KSR2, KTI12, KTN1, L1TD1, LAMA3, LAMTOR4, LARP1, LARP1B, LARS1, LARS2, LBR, LCLAT1, LCOR, LCORL, LDB2, LENG1, LGALS12, LGALS3, LGALS9C, LGR6, LGSN, LHFPL2, LHFPL5, LHFPL6, LHX2, LIF, LIMCH1, LIN28B, LIN52, LIN7A, LIPM, LIPN, LIX1, LLPH, LMBR1, LMNB1, LMO1, LMTK2, LMX1A, LNPK, LNX1, LPAR1, LPCAT1, LPCAT3, LPGAT1, LPL, LPP, LRMDA, LRP12, LRRC38, LRRD1, LRRFIP2, LRRN1, LRRN3, LRTM1, LSM10, LSP1, LTF, LY75-CD302, LYPLA1, LYRM7, LYST, LYZL2, MACF1, MACIR, MAIP1, MAK, MAN2B2, MANBA, MAP10, MAP2K3, MAP2K6, MAP3K1, MAP3K19, MAP3K2, MAP3K20, MAP3K8, MAP4, MAP4K4, MAP7, MAPK10, MAPK6, MAPKAP1, MARCKS, MAT2B, MB21D2, MBD3L2, MBD5, MBIP, MBL2, MBOAT2, MCCC2, MCM6, MCM8, MCTP2, MCUB, MDH1, MECOM, MED1, MED12L, MED17, MED21, MEF2C, MEFV, MEGF10, MEPE, METAP1, METTL15, METTL21A, METTL4, METTL9, MEX3B, MFN1, MFSD1, MGAM, MGARP, MGAT4A, MGAT5B, MGST1, MIA2, MICU1, MIMS1, MINAR1, MITF, MKLN1, MME, MMP24, MMP9, MMRN1, MMS22L, MOBP, MOGAT1, MOK, MORC1, MORN2, MPEG1, MPHOSPH10, MPHOSPH9, MRC2, MRM1, MRPL33, MRPL42, MRPL45, MRPS21, MRPS25, MRPS33, MRPS5, MSANTD1, MSANTD3, MSRA, MSRB1, MSRB2, MST1R, MTA3, MTCH2, MTERF1, MTERF2, MTF2, MTFR1, MTFR2, MTHFD1L, MTHFS, MTMR10, MTMR3, MTR, MTRES1, MTREX, MTRF1, MTRF1L, MTUS1, MTX2, MVB12B, MVK, MYCBP2, MYCN, MYCT1, MYD88, MYEF2, MYEOV, MYH11, MYO10, MYO1H, MYO3B, MYOM1, MYOM3, MYT1L, N4BP1, NAA35, NAA60, NAALADL2, NAB2, NABP1, NANOS2, NAPEPLD, NAT10, NAT8, NAV2, NAXD, NBPF3, NCALD, NCEH1, NCF1, NCOA1, NCOA2, NCOR1, NDFIP2, NDRG4, NDUFA10, NDUFA9, NDUFAF5, NDUFAF6, NDUFAF7, NDUFS5, NEB, NECAP1, NEDD9, NEK6, NEK7, NETO2, NFATC3, NFATC4, NFIA, NFKBIZ, NFYB, NGF, NHSL1, NINJ2, NIPAL2, NKAIN2, NLGN1, NLRC4, NMBR, NMNAT3, NMT2, NNMT, NOCT, NOG, NOS1, NOX3, NPFF, NPFFR2, NPM3, NPVF, NR2C1, NR2F2, NR3C1, NR5A2, NRDE2, NRP2, NRXN1, NRXN2, NSD2, NSMCE3, NSUN2, NT5C2, NT5DC3, NT5E, NTAQ1, NTN1, NTPCR, NTRK2, NUAK2, NUBPL, NUDT1, NUDT12, NUP107, NUP160, NUP214, NUP58, NVL, NWD1, NXPE4, OASL, ODC1, ODF2L, OGDH, OIP5, OLFM4, OLIG2, OPCML, OR10V1, OR11G2, OR3A3, OR4E2, OR52K2, OR6F1, OR6Y1, OR7A17, ORC2, ORC4, OSBP, OSCP1, OSTF1, OTOGL, OTOS, OTUD6B, OTULINL, OVOL2, OXR1, P2RY1, P3H2, P4HA1, PAAF1, PABPC1, PADI2, PAG1, PAK1, PANK2, PAPPA, PAQR5, PAQR8, PARP12, PARP15, PARVA, PATJ, PATL1, PAX3, PBRM1, PBX1, PCCB, PCDH7, PCDH9, PCM1, PCNX1, PCNX2, PCSK1, PCSK5, PCSK9, PCTP, PDCD6IP, PDE10A, PDE1C, PDE4B, PDE4D, PDE5A, PDE6H, PDE7A, PDE8B, PDGFC, PDGFD, PDGFRA, PDHA2, PDK1, PDK4, PDYN, PDZRN4, PEF1, PELI2, PER2, PEX11A, PEX11B, PEX5, PFKFB3, PFKFB4, PFKM, PGAM1, PGAP1, PGAP2, PGBD5, PGK2, PGM3, PHACTR2, PHACTR3, PHETA1, PHF14, PHF20, PHF3, PHLDA1, PHLPP1, PHOSPHO1, PI4K2B, PIAS1, PICALM, PIERCE2, PIEZO2, PIGC, PIGU, PIK3AP1, PIK3CD, PIK3R1, PIM1, PIP4K2C, PIPOX, PIWIL4, PKD1L3, PKN2, PKP4, PLA2G2E, PLA2G4A, PLBD1, PLCD1, PLCH2, PLCL1, PLD1, PLEKHA6, PLEKHA7, PLEKHD1, PLEKHS1, PLK2, PLPP7, PLS1, PLSCR1, PLXDC2, PLXNA4, PLXNC1, PMFBP1, PNN, PNRC1, POLI, POLR1F, POLR3C, POMK, POMT2, POU2AF2, POU5F1B, POU5F2, PPARG, PPDPFL, PPFIA2, PPM1B, PPME1, PPP1R12B, PPP1R15B, PPP1R17, PPP2CB, PPP3CB, PPP4R2, PRCP, PRDM11, PRDM14, PREP, PREX2, PRICKLE2, PRKAR2A, PRKCE, PRKCH, PRKCI, PRKCZ, PRKG1, PRMT2IP, PRMT5, PROK2, PROM1, PRORP, PRR14L, PRR15, PRR9, PRRG4, PRUNE2, PSEN1, PSKH2, PSMA1, PSMD5, PSMF1, PSTPIP1, PTAR1, PTBP2, PTBP3, PTCHD3, PTF1A, PTGER2, PTGER4, PTGIS, PTGS2, PTH2R, PTHLH, PTPDC1, PTPN2, PTPRA, PTPRD, PTPRE, PTPRK, PUM2, PUS10, QTMAN, R3HDM2, RAB11FIP4, RAB18, RAB19, RAB27B, RAB31, RAB38, RAB4A, RABEP1, RAD23B, RAD51C, RAF1, RAI14, RALBP1, RALGAPA1, RALGAPA2, RALGAPB, RALGPS1, RALY, RANBP17, RANBP2, RAP1GDS1, RAPGEF5, RAPGEF6, RAPH1, RASGEF1A, RASGRF2, RASSF5, RBBP9, RBCK1, RBFOX3, RBL2, RBM19, RBM22, RBM43, RBM47, RBPJ, RC3H1, RCBTB1, RCC1, RCOR1, RCSD1, RDH10, REEP3, REG3G, RELN, RELT, REPS1, RERE, RERG, RESF1, REV1, RFPL4B, RFX3, RGL3, RGMA, RGS17, RGS18, RGS2, RGS6, RGS7BP, RGSL1, RHEX, RHPN2, RIC1, RIN2, RIOK1, RIPK4, RIPOR3, RMI1, RMI2, RNF11, RNF111, RNF13, RNF144A, RNF145, RNF146, RNF2, RNF217, RNF7, RNGTT, RPAP3, RPE65, RPGRIP1L, RPS19, RPS6KC1, RPTOR, RRAGC, RRM2B, RSBN1L, RSPO2, RTN3, RTTN, RUNDC3B, RUNX1, RUNX2, RYBP, RYR3, S100A11, S100A9, S1PR1, SACK1D, SAMD4A, SAMSN1, SAMTOR, SAR1A, SART3, SATB1, SATB2, SAXO5, SBF2, SCAMP1, SCAPER, SCGB3A2, SCMH1, SCN8A, SCYL3, SDHAF3, SDHD, SEC11A, SEC11C, SEC24D, SEC31A, SECISBP2L, SELL, SEMA3C, SEMA3D, SEMA5A, SEMA6A, SEPTIN11, SEPTIN7, SERAC1, SERBP1, SERINC2, SERINC5, SERPINC1, SESTD1, SETD2, SETMAR, SF1, SF3B2, SFRP1, SFT2D3, SFXN1, SGK1, SGK3, SGMS2, SGPP2, SH3BP5L, SH3RF2, SHANK2, SHC4, SHISAL2A, SHLD1, SHOC1, SIL1, SIMC1, SIPA1L1, SIPA1L2, SKA1, SLAMF7, SLC10A7, SLC11A2, SLC12A2, SLC14A2, SLC15A2, SLC16A12, SLC16A7, SLC18B1, SLC1A2, SLC1A3, SLC22A9, SLC24A4, SLC25A28, SLC25A34, SLC30A3, SLC30A6, SLC35A3, SLC35D3, SLC35E2B, SLC35F3, SLC36A4, SLC37A3, SLC38A10, SLC38A7, SLC39A10, SLC39A11, SLC3A1, SLC44A1, SLC45A1, SLC45A4, SLC46A2, SLC4A4, SLC52A1, SLC6A17, SLC6A5, SLC6A6, SLC71A2, SLC7A1, SLC7A7, SLC7A8, SLC8A1, SLC8A3, SLC9A8, SLC9A9, SLC9C1, SLCO2B1, SLCO3A1, SLCO4C1, SLCO5A1, SMAD6, SMAD9, SMAP2, SMARCA2, SMARCC1, SMC5, SMCO2, SMG1, SMG5, SMG6, SMIM20, SMIM26, SMIM8, SMLR1, SMURF2, SMYD3, SNCA, SND1, SNORC, SNRNP200, SNRNP27, SNX13, SNX18, SOBP, SOCS6, SORBS1, SORCS1, SORCS3, SORL1, SOS2, SOX17, SOX2, SP3, SPACA1, SPAG1, SPAG9, SPARC, SPART, SPATA6, SPATS2L, SPDYE4, SPEF2, SPESP1, SPG21, SPIDR, SPINK8, SPIRE1, SPMIP3, SPOCD1, SPOCK3, SPOPL, SPR, SPRY2, SQOR, SRA1, SRBD1, SRCIN1, SRP19, SRPK1, SRPK2, SRXN1, SSR3, SSTR2, ST18, ST3GAL1, ST6GAL2, ST6GALNAC3, ST8SIA1, ST8SIA5, STAM, STAMBPL1, STARD13, STARD5, STAT4, STAT5A, STBD1, STEAP4, STIM2, STK17B, STK3, STK35, STK38L, STON1-GTF2A1L, STOX1, STRBP, STX12, STX16, STX17, STX6, STX7, STXBP5, SUB1, SUCLA2, SUCLG2, SUCO, SUGCT, SULF1, SULF2, SULT1B1, SULT1C4, SULT1E1, SUMO1, SUN3, SUPT16H, SUSD1, SV2B, SVIL, SVIP, SYF2, SYNE1, SYT6, SYT8, TAAR5, TACC2, TACSTD2, TAF12, TAF15, TAF1B, TAF3, TAF5, TAFA2, TAMALIN, TANGO6, TANK, TARS1, TARS2, TAT, TATDN2, TAX1BP1, TBC1D1, TBC1D2B, TBC1D4, TBC1D5, TBC1D8, TBCEL, TBX3, TCAIM, TCEA1, TCF12, TCF4, TCF7L2, TCP11L2, TDRD7, TECTA, TEKT2, TEKT5, TENM4, TERF1, TET2, TEX101, TEX29, TFDP2, TGFA, TGFBR2, TGM2, TGM3, THADA, THAP4, THAP9, THBS1, THBS4, THRAP3, THSD7A, TIAM2, TICAM1, TIGD3, TIMM50, TIMP4, TINCR, TLE1, TLE3, TLE4, TLR2, TLR5, TM4SF18, TM4SF4, TM9SF2, TMC1, TMCC1, TMCO5A, TMED8, TMEM100, TMEM106B, TMEM117, TMEM120B, TMEM121, TMEM131, TMEM131L, TMEM154, TMEM158, TMEM163, TMEM170B, TMEM182, TMEM192, TMEM230, TMEM252, TMEM260, TMEM263, TMEM273, TMEM38A, TMEM52B, TMEM60, TMEM72, TMOD3, TMPRSS4, TMT1B, TMTC1, TMTC2, TMX1, TNFAIP3, TNFRSF10B, TNFRSF1B, TNFRSF21, TNFSF10, TNFSF13B, TNFSF4, TNIK, TNIP3, TNKS2, TNR, TOB1, TOGARAM1, TOP1, TOR1AIP1, TOR1AIP2, TP53BP2, TP53I3, TPD52L1, TPMT, TPRG1, TPST1, TRAFD1, TRAP1, TRAPPC8, TREM1, TRIB1, TRIM29, TRIM33, TRIQK, TRPM7, TRPS1, TRRAP, TSC22D2, TSEN2, TSG101, TSGA10, TSN, TSNAX, TSPAN12, TTC13, TTC23, TTC33, TTC39B, TTC39C, TTC8, TTLL5, TTN, TULP2, TUT4, TWSG1, TXNDC8, TXNRD1, TYROBP, TYW5, U2SURP, UACA, UBAP2, UBE2E3, UBE2U, UBE2W, UBIAD1, UBN2, UBP1, UBR4, UBXN4, UCN3, UEVLD, UGCG, UGP2, ULK1, UPB1, UPK1A, UPP2, UQCC5, URI1, USP1, USP24, USP32, USP45, USP46, USP50, USP54, USP6NL, UTP18, UTP6, UTRN, VAPA, VAV3, VCAM1, VCPIP1, VEGFC, VEPH1, VEZT, VGLL4, VPREB1, VPS13A, VPS13B, VPS13D, VPS4A, VPS4B, VPS53, VPS54, VPS8, VRK1, VTA1, VWA8, VWDE, WASHC2C, WDFY3, WDFY4, WDPCP, WDR11, WDR19, WDR41, WDR47, WDR64, WDR7, WDR70, WFDC1, WIPF3, WLS, WNT5B, WRN, WWP1, WWP2, XIRP2, XKR5, XRCC4, XRN1, XYLB, YPEL5, YTHDF2, YTHDF3, ZBED11, ZBTB20, ZBTB37, ZBTB40, ZC3H14, ZC3H6, ZCCHC10, ZCCHC9, ZDHHC1, ZDHHC17, ZDHHC18, ZEB1, ZFAT, ZFP1, ZFP2, ZFP36L1, ZFPM2, ZFTA, ZFYVE26, ZHX2, ZKSCAN1, ZMAT4, ZMYM4, ZMYND11, ZMYND8, ZNF217, ZNF230, ZNF256, ZNF266, ZNF280D, ZNF282, ZNF334, ZNF33A, ZNF354C, ZNF365, ZNF385D, ZNF398, ZNF407, ZNF425, ZNF438, ZNF443, ZNF462, ZNF487, ZNF518A, ZNF521, ZNF566, ZNF586, ZNF592, ZNF608, ZNF618, ZNF629, ZNF638, ZNF648, ZNF695, ZNF708, ZNF74, ZNF746, ZNF770, ZNF780A, ZNF8, ZNF804A, ZNF83, ZNF831, ZNRF4, ZPLD1, ZSCAN12, ZSCAN18, ZUP1
